Paper: PMC3622389
Gene lists read by software from the paper's tables and supplementary files (Rummagene). Names were converted to human gene symbols, whatever the organism studied; row order is not kept.

Column: 245695.f1.xlsx-quant_Proteins-Gene_names
Caption: Supplemental table 1: List of quantified proteins with expression profiles from day 0 to day 7.Supplemental table 2: List of all identified proteins, peptides, peptides with modification, label free quantification values.Supplemental figure 1: Expansion of total cells, CD34+-cells and CFC in a preliminary experiment.Supplemental figure 2: Validation of protein quantification values via flow cytometry (FCM)  Click here for additional data file
Genes (1262): DEK, FXR1, ABHD14B, UGP2, HDLBP, CREB1, GLOD4, SSRP1, NUDT21, DDX5, GMPS, APOBR, PSMB9, STMN1, HNRNPD, ASPSCR1, SAMHD1, MSH2, RAB32, ERP44, SEC16A, DKC1, TALDO1, CAPG, COPS2, FAM114A2, RPL27, PFDN5, GCN1, FLII, BIN2, COPS4, TRAP1, KDM3B, RAB14, PPIA, DOCK8, ALDH7A1, PRDX5, LCP1, EEF2, LRRC59, HSP90B1, ADK, DNAJB11, ANP32B, RTRAF, RFC2, ITGB2, CCT7, ANXA11, EIF3B, ATP6V1B2, SERPINH1, ARIH1, PTPA, OGT, SLK, CSTB, ETFB, RAD21, TPP1, PUS7, RPS20, PSMD5, BUB3, LRRC47, PSMB8, PDIA6, RPL7, RPS12, SMARCC1, SF1, ELAVL1, NCSTN, CAPNS1, TSLIG3B, TUBB6, SND1, HNRNPH3, EIF3G, RAB7A, ATP5PD, PSIP1, LMNA, TOR1AIP1, CWF19L1, ISOC1, RPA3, TFG, IGF2BP3, ATAD3A, APRT, ARHGEF1, RPS19, UFC1, SLC25A3, RPS8, UPF1, HADHB, CMPK2, OSGEP, COPE, PWP2, GRK2, MDH2, PIK3AP1, PSPH, MRPS27, PSME3IP1, NUP155, SMC2, IST1, SRSF2, PSMD6, RAD23B, EIF2S2, PSMD1, ANXA7, SHMT1, CLPP, ETHE1, RAP2B, RAB5C, HNRNPL, TP53BP1, MTREX, PGK1, ATP5F1A, RALY, AHCY, FMNL1, LMNB2, GLO1, PRPF8, PML, HSPA14, PRDX2, AGFG1, RPL38, AP2B1, PPP1R8, PTK2B, SMU1, FH, SEPHS1, SRPRB, ATIC, CHCHD3, LTA4H, SRSF5, LRCH4, IDI1, LDHB, H4C1, VCP, EHD1, CSTF1, SACM1L, HSPD1, PRKAR1A, VARS1, SMC1A, CANX, VPS35, MRPL49, SKIC8, ANXA6, SRSF9, ARHGAP4, BLMH, UBXN1, RNASEH2B, BASP1, TRA2B, EIF2S1, SNRPA, ALDH18A1, ACTR3, G6PD, RECQL, SQOR, LARS1, SCP2, P4HA1, MLEC, MAVS, DPP7, RUNX1, ZNF207, CDK5RAP3, SLC3A2, ACTL6A, CTBP2, UGGT1, NUDT5, NASP, STAT1, TAB1, RANBP3, NUP133, RAB3GAP2, GRIPAP1, DECR1, PTPRC, DNAJB1, HARS1, EIF2B3, ARCN1, DBN1, LETM1, ACSS1, GDI2, METAP2, TPI1, USP14, CDK6, RPL13, SSB, IDH1, EFHD2, DFFA, PRKRA, WASF2, HNRNPA3, CIAPIN1, NUP54, PPP1R7, ERO1A, PKN1, PRMT1, UBA7, HEBP2, CLTC, CPT2, CHAMP1, POLD1, PEPD, TCP1, PTBP1, ADAR, TARS1, SRRT, PSTPIP2, PAF1, ZCCHC8, MCCC1, AP1B1, RSU1, UQCRC1, ATP5PO, RBM8A, ACTR2, HSPA4, SMAP2, ADH5, KCNAB2, COTL1, PSMD3, ILKAP, CALR, GCA, GRWD1, CD74, ACLY, MSN, PSMA7, IARS2, PDCD6IP, RAVER1, POLR2A, YWHAQ, VPS26A, NUP93, ATP5ME, SCRN1, SNRPA1, PSMC3, EIF5B, HIBCH, FTSJ3, SRP72, PSMD14, CBR1, NUCB2, EZR, PFKP, XPNPEP1, SH3BP1, HSPE1, SYPL1, ELOB, SMARCA5, GSS, LASP1, THRAP3, RACK1, MACF1, CTBP1, DDX6, XRCC6, PSME3, NUP98, U2SURP, RAN, UQCRC2, GLS, PPME1, ANPEP, HSPA8, NELFA, SRRM1, EIF4G2, ADD3, GCDH, PPIE, EEF1G, NUP160, PLAA, RELA, COLGALT1, WARS1, PDAP1, SDHB, ANP32A, VASP, SUGT1, TARDBP, KIF2A, PRPF39, SYMPK, RPS18, RAD23A, PGM2, FUBP1, CCT3, TBC1D15, RPS9, AMPD2, SPTBN1, ACBD3, RNASEH2A, UNC13D, PPM1F, OSTF1, COPB1, QDPR, BCCIP, ELAC2, HPRT1, RPS25, IL16, AARS2, PGD, ANXA5, QTRT1, PDLIM1, ATXN10, RNASET2, PSMC6, H1-5, RCN1, FUS, MYO18A, RNF40, CORO1C, CDK1, WDR18, PRRC2C, MTDH, PRAM1, EIF3F, TIMM44, GNAI2, RHOG, DDB1, SFXN1, TRNT1, UBE2K, FLNA, PLEC, THBS1, NAA50, RSL1D1, PSMC1, RANBP1, SUPT16H, NSFL1C, TXNDC12, CLIC1, USP10, ERAP1, EPS15L1, ASAH1, EIF4G1, SLTM, SRSF6, IPO5, CTNNBL1, PRKDC, ANP32E, IMPDH2, BTF3L4, USP39, SCAMP2, PM20D2, ERP29, UBE2O, CSNK2A1, S100A9, PSMB4, PPP1R12A, PTPN1, ROCK1, SART3, CCDC124, HADH, LZTFL1, UQCRB, CPNE3, CPSF2, USP15, DDX17, HNRNPC, POLR2G, CCT6A, DEF6, TBL1XR1, CHD4, TOMM22, PPAT, GLB1, NAT10, HINT2, EIF5, ERLIN2, MCM2, KHSRP, LCP2, MCCC2, RPRD2, NPLOC4, PSMC5, CHORDC1, CORO7, RASAL3, ALDH9A1, GSTO1, GGH, CAPN1, ARHGEF2, FAF1, ATP5F1B, IQGAP2, AHCYL1, SAFB, RPS16, LARP7, DLD, TPT1, RPS4X, PFAS, KDM1A, ABCE1, SNRPD2, TTLL12, MOGS, YWHAH, ETFA, LDHA, CORO1A, PLCG2, EIF3M, VAT1, PAPSS1, ACADVL, AP2A1, UNC45A, IGF2BP2, PRCP, POLR1C, TRIM28, PSMD4, TBL3, EIF2B5, DDI2, LRRFIP1, CPNE1, GMFG, HDGF, PDXK, SRSF3, IMMT, CEP170, PTPN6, HNRNPH2, NCBP1, NARS1, RBBP4, PAFAH1B1, MTHFD1, DLST, EIF2AK2, ALDH1B1, SNRNP200, COPS5, PDCD4, U2AF2, M6PR, BRCC3, ITGA2B, MAD1L1, OXSR1, ARHGDIB, TAGLN2, APIP, LAP3, CCAR2, GRPEL1, NDUFS3, TSN, NSF, CSRP1, NUCLEOLIN, EIF4A3, MDH1, ESD, TMPO, SNX6, ILF3, DDX42, GATAD2B, HCLS1, DYNC1I2, RBM39, ALDH2, UBA2, WDR1, LSP1, MTAP, EDC4, SH3KBP1, SF3B1, ARPC5L, COPG2, ACTN1, DCPS, SARNP, HSD17B4, GIGYF2, PRPF19, USP5, MAPK1, BZW1, KTN1, NACA, PRDX6, CAD, PABPC4, QKI, VDAC1, RPS6KA3, EPS15, RBM12, HSPA9, USO1, EHMT2, RPN2, CRYZ, STK26, OLA1, DNAAF5, HMGB2, ESYT1, PRRC2A, NAGK, AKR7A2, PPP1CC, TPM3, STIP1, NUP50, CTPS1, CYB5R3, LAMP2, PSMA4, MCM7, TPD52L2, FERMT3, DNAJC8, LUC7L3, TUBB, F13A1, ARHGEF6, NAE1, RTCB, LAMTOR1, CRKL, APEH, CS, GALK1, SAE1, DDOST, EXOSC4, SMARCC2, PCBP1, MBNL1, STOML2, CIRBP, PDIA3, STRAP, FLNB, EIF4A2, GUSB, BLVRB, EIF4A1, GATAD2A, ALDOA, PKM, CARS1, CYFIP1, FIP1L1, ATP5PB, IPO9, CCDC22, GTF2I, SNX27, LRBA, DUT, SRRM2, H1-10, FLOT1, SCAMP3, ANXA4, NAP1L1, RAB3GAP1, RNH1, PAFAH1B2, GPI, PAK1, PMPCB, FLOT2, ACAT1, AHNAK, DDX46, PYCARD, COX5B, PRPF31, PLIN3, CYRIB, HNRNPAB, GSR, NLN, ZC3H18, ZPR1, STAG2, ATP6V1E1, DUSP3, GYS1, PYGB, RAB1A, FKBP4, PDHB, CDC73, DCTN5, RPL22, PRPF3, TNPO1, YWHAE, BRD4, PA2G4, PITHD1, KPNA3, AHSA1, NOP58, RTF1, RAD50, EIF3J, ADSL, IVD, MAP2K2, UBE2N, MYL6, ACTN4, SON, ALDH1A1, CPSF3, ACO2, IMPA1, TXNDC5, RCSD1, ARHGAP1, FDPS, HCFC1, NPM1, PDCD11, ACTR1A, ETF1, MYG1, TERF2IP, MTCH2, OPA1, RNF20, TBCA, FARSA, SSR1, SERPINB6, GPD2, MRPL38, OCIAD1, GFM1, EIF3D, DPP3, TMOD3, GOT1, NUP214, TSNAX, ADA, RPS7, DNAJC9, USP7, NUP43, CDV3, PLEK, STX7, IDH3A, GANAB, PNP, RAB2A, SAP30BP, PPIH, MTA1, STAT5A, ATP6V1A, ATXN2L, BAX, ITGAL, DDX1, SMARCB1, PRKAR2A, ABHD10, CDC5L, PSMC4, EIF4B, GSTK1, ME2, HOOK3, APPL1, NUP107, ELMO1, TACC3, NUP62, SYK, MPP1, GET3, OAT, PRMT5, PCNA, PSME1, FASN, GART, HNRNPU, EIF6, RRM1, HMGB1, PLD3, CAPRIN1, G3BP1, EIF3A, HNRNPA0, PSMA6, XRCC5, NEK9, RAB8A, HNRNPR, GPX1, RBM17, AKR1B1, C1QBP, PDS5A, PPP6R3, COPB2, PARP1, PSMB3, STRN, KRT2, NPEPPS, HSPA5, PRKCSH, CNOT1, PPBP, ARFGAP2, AK2, TKFC, VPS4B, SUPT5H, CNDP2, SMCHD1, YARS1, HNRNPA2B1, KHDRBS1, GSN, CPSF7, DOCK2, SET, SMARCA4, PTPN7, DPF2, PPP1R9B, ACAD9, AARSD1, RANBP2, STK4, THOP1, CSE1L, DHX9, DCTN2, PLCB2, NONO, RPN1, RPS3A, GNS, EIF3E, TIMM50, CDC37, SEC22B, RARS1, TCOF1, COPZ1, IDE, EIF3H, PDLIM5, SHMT2, POLR2C, SMC3, SYNCRIP, TXNL1, SNX5, PPP2R1A, CLNS1A, EEA1, NDUFV2, SF3B3, TPM4, EFTUD2, RRBP1, RUVBL2, RANGAP1, CAVIN2, HEATR1, KIF5B, PSMC2, PSME2, SNX3, SNX2, STXBP2, H1-2, SPART, CAP1, TUFM, PGM1, DDX21, FBL, HYOU1, RPL7A, PSMA2, THOC3, PDE12, TBC1D5, TLN1, DDAH2, UBA1, IFI16, ACAA2, CFL1, LSM12, XPO7, MAPRE1, TKT, ATP1A1, DBNL, HNRNPK, AGPS, FSCN1, DYNC1H1, SCFD1, POLDIP3, ARRB1, RCC1, PUF60, FNBP1, PFKL, CAND1, EEF1D, PNPT1, LONP1, TIMM13, CHD1L, SF3A1, DDX23, VPS18, RPL4, TUBB4B, ECH1, PSMA1, PRPF40A, DNM2, ILF2, PRPS2, HSPH1, PSMD12, NSUN2, UFD1, BCAT1, ALDOC, PITPNB, RFC4, PPP4C, PRDX4, DPYSL2, PCK2, RPS3, NDUFS2, SERBP1, NELFE, CD2AP, YWHAZ, WAS, PPA2, KPNB1, CYCS, MYO1G, P4HB, HAT1, UBTF, PYGL, RPL9, ARPC3, SNRPD1, NUDC, SEPTIN11, SLC25A5, PSMB2, MVP, GSPT1, CAPZA2, TPR, SNCA, DDX3X, MAN2B1, GLYR1, WDR44, NUP210, XPOT, MYDGF, RBM10, RPL12, PAK2, ISYNA1, TFRC, MAP4, YWHAB, RPS2, SRSF7, PFN1, SLC25A10, COPS8, PTCD3, ARHGDIA, COX7A2, SDHA, ALDH4A1, UBR4, OTUB1, PELP1, UCHL3, PABPN1, RNF213, PSMD11, LAMP1, NUP85, SMARCE1, MPO, UBA6, OGDH, SF3A3, ACIN1, RUVBL1, PHB1, PDIA4, KPNA4, PNN, FEN1, RAP1GDS1, CCT4, PRDX1, RPRD1B, PSMD8, TUBA4A, EDC3, HNRNPF, KLC1, NANS, GSTP1, EIF4H, PCBP2, NOP2, FTH1, WDR33, RPS13, UBLCP1, POLDIP2, RPL18, DHX15, STOM, VCL, FUBP3, MANF, UBAP2L, ALDH6A1, SASH3, SEPTIN6, PSMD2, EPRS1, CSK, RNASEH2C, NDUFS1, DYNC1LI1, ECHS1, HDAC2, GLRX3, ARID1A, SEPTIN7, NFKB1, CCDC6, SART1, PAICS, SUCLG2, IRF2BP2, LRPPRC, TOP2B, HLA-DRA, RPA1, PPA1, ZC3HAV1, HUWE1, MRE11, PPIB, EIF2A, RCOR1, UMPS, ZW10, COX4I1, PPP1R14B, SRM, NRBP1, SEC24C, SORD, AP1M1, MYL12A, NADK2, RRP9, SFPQ, GAPDH, RPL3, SNU13, TRMT10C, SNW1, LMNB1, GTF2F1, SEPTIN9, PSMA3, LRRC40, SERPINB9, YLPM1, TPP2, PSPC1, UFL1, RPL14, PRPF4, PIP4K2A, PAFAH1B3, TCERG1, TAOK3, MYH9, ARHGAP45, FARSB, VPS16, ZC3H14, SSBP1, MAT2B, EVL, HSD17B10, GYG1, HNRNPM, CCT8, FAM120A, GRHPR, SNX12, EML3, IDH2, PGLS, EXOSC2, EML4, RBM25, EIF2B4, CBX3, GSDMD, IPO7, PPP3CA, NHERF1, ZYX, SEC31A, PRTN3, SERPINB8, CRNKL1, NUMA1, TXNRD1, SUPT6H, PECAM1, NIT2, SF3B2, LSS, NOP56, VDAC3, BTF3, APEX1, COPS7B, MTHFD1L, HNRNPH1, CAPZA1, MATR3, GEMIN5, LGALS1, NNT, PARK7, HK1, STK38, DNAJC7, PSMA5, DDX20, ATP5F1C, YBX1, SNRPE, NAPA, ACADM, ANXA1, MCM4, NCOA5, BTK, HBB, LSM6, BZW2, DLAT, DCK, KARS1, MARCKS, ENO1, STAT3, NIPSNAP3A, PFDN6, AARS1, EIF2B2, DNM1L, DCTPP1, INPP5D, BCKDHA, IGBP1, POLD2, PDCD6, COPA, MAT2A, HEXB, HNRNPUL1, PSMD13, SERPINB1, TRMT112, PSMB1, PPID, ADPRS, XPO1, VDAC2, AKR1A1, MCM5, CSTF2T, IARS1, CCT2, TRIM25, CACYBP, NCBP3, XRN2, PABPC1, HADHA, POLR2B, PRDX3, RNPEP, UBQLN1, SCAF4, CTSD, SMC4, ACP1, ITGB3, UBE2L3, PDHA1, ACOT7, VIM, MCM6, ARPC5, DNAJA1, TWF2, DIAPH1, IRF5, RBM14, NDUFB10, LGALS3, AIP, CCAR1, PHB2, RPLP2, BCLAF1, MCM3, HP1BP3, RCC2, SSR4, CPSF6, SEC23B, ARPC2, CCT5, ELF1, MAGOHB, MACROH2A1, SNX1, IQGAP1, AP3B1, PACSIN2, PPIL4, PRPF6, FKBP5, PREP, NOL11, MSH6, HSP90AA1, CAPZB, PPP1CA, EIF3K, SRSF1, TXN, AIMP1, GOT2, SPTAN1, CSDE1, CPOX, OXCT1, RPIA, RPL17, GAA, BLVRA, PHGDH, CAT, CMPK1, NUP88, PPM1G, NDUFA13

Column: 245695.f1.xlsx-Foldchanges-Gene_names
Genes (1120): HNRNPH1, UBA6, CSTF1, TMOD3, TUBB6, CHD4, RAP2B, APEH, SNX2, PLEC, RPL18, PPP1CA, STOM, PCBP1, NONO, FBL, MSN, MAGOHB, LRRC40, PARK7, ADH5, IQGAP2, PGM2, AKR7A2, CPNE3, RPS7, PAF1, PDCD4, PLCG2, GANAB, SF1, MAVS, NUCLEOLIN, PAFAH1B1, AHNAK, EIF4B, KIF2A, RAD21, HSPA9, NUP93, SNU13, ETFB, ADD3, PAK2, KPNA3, RFC2, ILF2, EIF4A3, PNPT1, IDI1, GYS1, PTPA, FLOT1, STMN1, SRSF5, PRDX2, F13A1, PDCD6IP, PSME2, NUP43, CHAMP1, HNRNPA0, PRKRA, PDIA4, ITGB3, FMNL1, ANXA5, GMFG, PPP1R7, MATR3, EIF3A, PECAM1, MAD1L1, DOCK8, GPX1, USP5, ADAR, MYL6, RPL27, CCT8, ERO1A, ACTR2, EIF2A, TUBB, VDAC1, PGD, WDR44, TRIM28, DEK, ANXA4, CAPNS1, SCAMP3, SFXN1, PLCB2, CCAR2, RPS25, TPM4, ARRB1, GNS, PABPC4, LGALS3, ATP6V1E1, PNN, UBTF, PYCARD, HSPD1, GPD2, TIMM13, ALDH18A1, CAPG, TPP1, APPL1, RPL22, PEPD, TRMT10C, ZC3HAV1, HSPA5, NADK2, SNRPE, SLC3A2, SCFD1, HSP90AA1, HEATR1, THOC3, TARS1, SEC16A, ACIN1, STOML2, MCM3, ZYX, ESYT1, YWHAE, QDPR, TXNRD1, LAMP1, PREP, CBR1, RAB5C, DNAJA1, SMC3, DPP7, INPP5D, RBM25, ACAA2, GLO1, PRDX6, RTRAF, CAVIN2, TSNAX, GTF2F1, MCM7, TWF2, ITGB2, ETHE1, ELMO1, HARS1, BCKDHA, ARHGEF1, PPP1R12A, PSMC4, PSMD1, GSPT1, PLD3, UNC13D, CAPZA1, MARCKS, USP39, SNX27, AIP, THBS1, BTF3L4, RNH1, RBM17, ECH1, SAP30BP, ANXA1, RPS4X, HINT2, TFG, CORO1C, FAM114A2, STAT1, MYG1, DUSP3, SNRPD2, KDM3B, PPBP, ELOB, RBM14, PFKP, GSTK1, NUDT21, HLA-DRA, LMNA, MAP2K2, RAB14, YWHAH, CTBP1, RPIA, DDX1, RHOG, ARFGAP2, TKFC, MDH2, AP3B1, OPA1, SMARCA5, DDX21, PSMC2, RANBP3, FARSB, DCPS, CTNNBL1, ACTR3, CTSD, QKI, PRKAR2A, KHDRBS1, RBBP4, ACBD3, GRIPAP1, PPA1, RAD23A, ATXN10, NSFL1C, LTA4H, ELF1, LONP1, FDPS, DLST, PRKCSH, OSTF1, PPAT, IVD, PACSIN2, IFI16, ISYNA1, LAMTOR1, TSN, CSNK2A1, RAB7A, DKC1, DHX15, GGH, UBA7, SLC25A10, CPSF3, DDAH2, NFKB1, SEPHS1, GSS, EIF3K, MRPL38, NOL11, PPIE, DNAJC8, ARHGAP4, FUBP1, CLIC1, CARS1, EEF1G, ANP32A, PDHA1, PDS5A, P4HA1, HSP90B1, SFPQ, PPP3CA, MYO18A, LARS1, EIF3E, TPP2, RPS18, RPS16, NCBP1, UFL1, RPS6KA3, ACLY, PSMC1, PRDX4, GSTO1, NUP133, PRAM1, ALDH6A1, NSUN2, SEC24C, HNRNPUL1, XRCC6, QTRT1, COPS2, ETF1, HADHB, CAPN1, SMARCC1, RPL9, YBX1, DDX3X, APIP, ILF3, RAD23B, TBL1XR1, SF3B2, HSD17B10, GATAD2A, FASN, DDX23, RAVER1, UFD1, VDAC2, LRRC59, ROCK1, SMCHD1, NDUFV2, WAS, ACOT7, COLGALT1, CRNKL1, HNRNPU, EIF5B, PRPF19, GNAI2, HEBP2, PRDX1, CPNE1, NSF, DPYSL2, GYG1, DNM1L, EIF2S1, ALDOC, DYNC1LI1, OAT, SLC25A3, PABPN1, TXNDC5, IL16, VPS4B, EIF4G1, EPS15, ACO2, VCP, RPS2, UBQLN1, RNASEH2B, ATP6V1A, RCOR1, GDI2, PSMA5, SART3, M6PR, PLEK, GCA, SASH3, CLTC, AP2B1, CRKL, SET, RBM10, RBM39, PHGDH, DLD, UBR4, DNAAF5, CAPZB, PSME3, USO1, PUS7, ATP5F1C, RPA3, SRSF7, SSBP1, HSPA14, TOP2B, TFRC, AIMP1, RNASEH2A, RPL12, SDHB, RELA, GALK1, ATP5PO, EIF3F, OGDH, STIP1, EIF2B3, MCCC1, EIF6, COPG2, CCT3, CSE1L, ARPC5, PITPNB, VIM, ARCN1, COPA, PYGL, PSMD5, POLR2A, VAT1, KHSRP, G3BP1, GSDMD, SCAF4, USP15, COTL1, ACADVL, CAPRIN1, AGFG1, MANF, PSMA1, PPP2R1A, GSN, SNW1, AP1B1, MRPL49, PDLIM1, SNRNP200, NAPA, STRN, BIN2, OXSR1, PSMD14, VCL, CDK5RAP3, DNAJB11, MDH1, EEA1, VARS1, THOP1, AP1M1, RTF1, EIF4H, HOOK3, RNASEH2C, LRRC47, HNRNPAB, PGM1, ADA, NUP107, ARPC3, GOT1, NUP54, RPN1, LAP3, UBE2N, GSTP1, ABHD10, CCAR1, HP1BP3, UMPS, KTN1, ATP1A1, PSME3IP1, ALDH2, RPL38, PFAS, SPART, MSH2, PSMB9, CCT7, RBM12, NAA50, DECR1, IDH2, OTUB1, FUS, PSMD13, MAPRE1, CMPK1, SARNP, IRF5, ARHGAP45, XPOT, H1-5, MPO, NDUFS3, SNX1, CAPZA2, IRF2BP2, STK26, FLNB, H1-2, APEX1, PRMT5, CCT5, PRPF40A, ANP32E, TPI1, ADPRS, PRPF8, IQGAP1, GRK2, KDM1A, VPS18, PPP4C, POLD2, PSMA7, BRD4, XPO7, UNC45A, ARID1A, HADH, TUBB4B, TCERG1, SUPT16H, USP10, SUCLG2, FEN1, SMC4, ITGA2B, EIF4G2, BAX, PSMB2, MCM5, CD74, BZW2, COPE, SYK, SF3B1, GUSB, RCC1, PHB1, ACP1, DDB1, POLD1, DHX9, IPO5, LSS, MTA1, KARS1, DEF6, IDH1, RPS12, PPID, TAB1, TPT1, RRBP1, CYCS, AARS1, RPS19, HNRNPL, UPF1, WDR18, TBCA, RPA1, UBLCP1, NACA, PPP1R8, NDUFS2, UBE2K, TNPO1, CAD, SRRT, EIF3G, GMPS, NOP2, DDX42, PPIA, SH3BP1, YWHAB, CNOT1, LDHB, MCM2, PITHD1, BCAT1, SNRPD1, EFHD2, EDC4, TAGLN2, OLA1, GART, SMARCC2, TKT, MAT2A, HSPE1, MTREX, MAP4, SERPINB1, TRNT1, RPS3, PRDX5, GIGYF2, BLVRB, NOP58, TIMM50, CFL1, RASAL3, PSMD8, FH, XPO1, TPD52L2, NIT2, CDC73, ECHS1, UGP2, MAPK1, AKR1B1, ABHD14B, PSMB3, DIAPH1, ATXN2L, CDK1, EIF5, SKIC8, NCSTN, HNRNPR, HMGB1, ILKAP, SF3B3, U2SURP, RACK1, ADK, DLAT, CORO7, TBC1D15, DUT, MYO1G, EIF2B5, HYOU1, CPOX, HUWE1, BASP1, CIAPIN1, ACTN4, NDUFS1, XRN2, RPRD1B, SCP2, PRMT1, PSMD3, NDUFA13, AHCY, AK2, DDX46, PIP4K2A, CCT4, RPS9, NAP1L1, USP7, NPEPPS, PPIH, TSLIG3B, STAT3, YWHAZ, DNAJC9, PIK3AP1, PTK2B, CDK6, BLMH, AARS2, PPM1G, SRM, LASP1, STAG2, PA2G4, PTPRC, G6PD, TOMM22, COPS4, XPNPEP1, U2AF2, LCP2, CTPS1, GSR, GRHPR, DNAJB1, NDUFB10, POLR2G, IARS2, SAE1, RANGAP1, EPRS1, SERPINH1, STRAP, PSMD2, PSPC1, KRT2, PSPH, ATP5F1A, OGT, KPNB1, RNF40, HCLS1, KLC1, PCNA, RPL17, IPO7, VASP, ARHGDIB, POLR1C, OSGEP, COX4I1, BCLAF1, NOP56, RPS8, BZW1, HSPH1, PRCP, UBXN1, NASP, UBAP2L, CHD1L, SSR4, PRKDC, YLPM1, HNRNPK, HAT1, MCM6, EVL, IDH3A, SYMPK, LSP1, PRPS2, PYGB, LCP1, PSMC6, PDHB, TXNL1, MPP1, ATIC, TXN, MYDGF, VDAC3, RECQL, RUVBL2, WASF2, GAPDH, RRM1, ATP5F1B, PFKL, MYH9, CSRP1, PCK2, CPT2, WDR33, GPI, NRBP1, RANBP2, ARHGEF6, COPB2, UCHL3, PHB2, ACTN1, CBX3, COPS5, UBA1, COX5B, UGGT1, PABPC1, HEXB, TPR, SMU1, CANX, TUBA4A, DBNL, LRPPRC, HIBCH, EML3, RPL7, ATAD3A, IGF2BP2, SART1, RBM8A, TLN1, UQCRC1, AGPS, PTBP1, HK1, CSK, ACSS1, WDR1, PRDX3, HNRNPM, DCK, PNP, XRCC5, ME2, LGALS1, SNRPA1, SMARCE1, EIF3D, PAK1, NHERF1, PSMA3, RALY, SERPINB8, MAT2B, ACAT1, YWHAQ, HNRNPF, SRSF9, PTPN6, STK4, DDX5, UQCRB, RAB3GAP1, ENO1, CYFIP1, PDCD6, ADSL, WARS1, NUP160, DNAJC7, MRE11, CHORDC1, GEMIN5, NUDT5, ARHGEF2, RSU1, TRA2B, IGF2BP3, SRSF3, PDCD11, CSTF2T, SEC31A, SNX6, MVP, RAN, PRPF3, PPM1F, ANXA6, GCN1, NUP155, EXOSC4, HDLBP, CRYZ, CORO1A, RAB3GAP2, SMC2, DFFA, C1QBP, TRAP1, PSMA6, PSMD12, ALDH1A1, DYNC1H1, SRSF2, PLIN3, UBE2L3, PRTN3, FARSA, PGLS, NPLOC4, ZPR1, PML, CAT, NEK9, LARP7, STX7, NUP214, SERPINB6, APRT, IARS1, TP53BP1, CCT2, PSTPIP2, ALDH7A1, DDOST, FIP1L1, EIF3H, RPL3, CSDE1, HNRNPA2B1, NCOA5, DDX17, PSMD4, FKBP4, LZTFL1, P4HB, RSL1D1, ALDOA, SRSF6, FERMT3, ERP44, SSR1, BTK, AARSD1, AKR1A1, NAE1, PSMA2, GCDH, RFC4, BLVRA, PKN1, RPL13, MACF1, RTCB, PSMB8, SLK, NUP98, TTLL12, HDAC2, NIPSNAP3A, DOCK2, VPS16, SRRM2, IDE, CD2AP, IMPA1, ERAP1, PSMD11, UFC1, NUP88, EIF2S2, ARHGDIA, NARS1, RNF20, NAT10, SRRM1, PM20D2, SF3A1, FKBP5, GOT2, THRAP3, GLRX3, DDI2, RAB1A, PELP1, FLNA, ACTL6A, COPB1, CAND1, HPRT1, TRIM25, ATP6V1B2, DPP3, MACROH2A1, PRKAR1A, CIRBP, SSB, RNPEP, SLC25A5, PSIP1, EHD1, CTBP2, SERBP1, DYNC1I2, CYB5R3, STXBP2, NAGK, IMPDH2, HNRNPH2, SEC22B, CCT6A, EZR, NPM1, SON, RPL4, CREB1, CWF19L1, PRPF6, PSMD6, SNRPA, SHMT2, NUDC, IST1, EEF2, CPSF6, TBL3, RNF213, DPF2, ASPSCR1, TUFM, SNX5, USP14, ALDH4A1, ACADM, BUB3, PSMB1, DCTPP1, ALDH9A1, DCTN2, TERF2IP, MSH6, CCDC6, RAB2A, PFN1, CNDP2, TBC1D5, HDGF, RPS20, EIF4A2, PMPCB, RAP1GDS1, RAD50, PTPN7, ANP32B, CDC37, COPS7B, PARP1, GLOD4, YARS1, EFTUD2, NUCB2, ANXA7, SMC1A, NANS, TCP1, AHSA1, SAMHD1, SND1, RRP9, UBA2, PRRC2C, PFDN6, PDIA6, PSMC5, RUVBL1, HNRNPH3, S100A9, EPS15L1, RPL14, CYRIB, SMARCB1, ISOC1, CPSF7, ABCE1, HADHA, PPIB, SNX12, CACYBP, MCM4, PWP2, PTPN1, GLB1, FSCN1, SERPINB9, ZNF207, LMNB2, EML4, SUPT5H, NCBP3, PAFAH1B2, FAF1, DDX6, STAT5A, PSME1, CDV3, PDAP1, EIF3B, HSPA8, ACTR1A, ETFA, AHCYL1, GATAD2B, PGK1, RPLP2, SF3A3, GET3, TAOK3, GFM1, PPP1R14B, RPS13, CALR, FAM120A, POLDIP2, TALDO1, PSMB4, ANXA11, ERP29, RARS1, SAFB, ACAD9, RCSD1, GTF2I, ERLIN2, PPP6R3, FTH1, ELAVL1, POLDIP3, H4C1, HSPA4, LMNB1, CDC5L, ESD, VPS35, NUP85, PAICS, LETM1, PRPF4, SUGT1, LDHA, PDE12, NELFA, HNRNPD, RCC2, TARDBP, ARPC2, RPN2, GLYR1, PAFAH1B3, RANBP1, COX7A2, SPTBN1, MCCC2, SQOR, SH3KBP1, OXCT1, EIF2AK2, LRBA, SRSF1, SSRP1, TIMM44, AP2A1, SYNCRIP, KIF5B, NUP62, FUBP3, VPS26A, MYL12A, RPS3A, SDHA, PLAA, STK38, POLR2B, MLEC, SNX3, UQCRC2, PSMA4, NLN
